Paper: PMC4105537
Source: Rummagene, which extracts columns of genes from supplementary tables. Genes are given as human symbols even where the study used another organism, and not in the table's order.

Column: pone.0102551.s001.xlsx-jj5-Unnamed_1
Caption: samples are publically available at the Gene Expression Omnibus (GEO; http://www.ncbi.nlm.nih.gov/geo/; accession number GSE55435). **Table S1**  The 2,450 genes and their average expression level (log2) involved in network analyses. These genes were differentially expressed (DE), tissue specific (TS), a transcription factor (TF) and (or) contained a SNP detected with GWAS in PRE and POST heifers.(XLSX)  Click here for additional data file
Genes (2171): A1BG A1CF A4GNT AANAT AARD ABCD2 ABCG5 ABI1 ABL1 ABRA ABT1 ABTB3 ACACB ACCSL ACE2 ACOD1 ACP7 ACR ACSBG2 ACSM1 ACTA1 ACTB ACTL6B ACTL8 ACTN2 ACTR8 ACVR1C ADAD1 ADAD2 ADAM11 ADAM2 ADAM32 ADAM7 ADAMDEC1 ADAMTS14 ADAMTS16 ADAMTS17 ADAMTS18 ADAMTS8 ADARB2 ADCYAP1 ADGRG3 ADH4 ADH6 ADIG ADIPOQ ADPRHL1 ADRB3 AFM AGR2 AGRP AGTR2 AGXT AGXT2 AHSG AIRE AKAP3 AKR1B10 AKR1C3 AKR1D1 ALAS2 ALB ALCAM ALDH3B2 ALK ALOXE3 ALPK3 ALPL ALX1 AMBP AMER3 AMPD1 AMZ1 ANGPTL3 ANGPTL5 ANGPTL7 ANGPTL8 ANHX ANKFN1 ANKRD1 ANKRD34B ANKRD34C ANKRD40 ANKRD45 ANKRD55 ANKRD65 ANO2 ANO4 ANXA10 ANXA13 ANXA2 APC APCS APOA2 APOB APOBEC3A APOC2 APOC3 APOC4 APOF APOH APOL6 AQP3 AQP6 AQP7 AQP8 AR ARHGAP26 ARHGAP28 ARHGDIG ARID3A ARID5B ARK2C ARL4C ARMC12 ARMC3 ART1 ART5 ARTN ASAP1 ASB10 ASB12 ASB13 ASB18 ASB5 ASCL1 ASCL2 ASCL4 ASGR1 ASGR2 ASIC2 ASPG ASPHD1 ASTL ATF2 ATF6 ATF7IP ATF7IP2 ATOH7 ATP12A ATP13A5 ATP1B4 ATP2A1 ATP2B4 ATP4A ATP4B ATP5MK ATP6V1G3 ATP8A2 ATXN7L2 AURKA AVP AVPR1B AVPR2 AZI2 B3GALT1 B3GALT5 B3GNT5 B3GNT6 B4GALNT2 BARHL2 BARX2 BBOX1 BBS9 BCAN BCL2L14 BCO1 BEST2 BEST4 BEX2 BGLAP BHLHE23 BHMT BHMT2 BIN3 BIRC5 BMAL2 BMI1 BMP3 BMP7 BMPER BNC1 BNIP3L BNIP5 BORCS5 BPIFA1 BPIFB1 BPIFB2 BPIFB6 BPIFC BPNT2 BRD7 BRPF3 BRS3 BSX BTBD16 BTF3 BTG4 BTLA BTNL9 BUD23 C10orf105 C10orf67 C10orf71 C10orf90 C12orf56 C14orf39 C16orf89 C19orf12 C1QL3 C1QL4 C1QTNF3 C1QTNF8 C1orf94 C2CD4D C2orf78 C3orf49 C3orf52 C3orf80 C4BPA C4BPB C5 C8A C8B C9 CA1 CA13 CA2 CA5A CA6 CA7 CABP2 CACNA1D CACNA1S CACNB2 CACNG1 CACNG3 CACNG4 CACNG5 CACNG6 CALML3 CALML6 CALR3 CAMK2B CAMK2N1 CAPN3 CAPS2 CARTPT CASQ1 CASQ2 CASR CAT CATSPER3 CATSPER4 CAV3 CBLN1 CBLN3 CCDC116 CCDC122 CCDC163 CCDC198 CCDC42 CCDC69 CCDC7 CCDC73 CCDC81 CCDC85C CCL11 CCL17 CCL20 CCL21 CCL24 CCL27 CCL3 CCN6 CCNA1 CCNB1 CCNO CCNP CCNT1 CCR3 CCR9 CCSER1 CD1A CD209 CD28 CD300E CD36 CD3G CD44 CD70 CD86 CDC20B CDCA8 CDH12 CDH16 CDH18 CDH20 CDH26 CDH9 CDHR1 CDHR3 CDKL3 CDKN2A CDSN CDX2 CEACAM16 CEL CELA2A CELF3 CENPA CENPN CEPT1 CER1 CES1 CFAP276 CFAP58 CFAP77 CFHR5 CGA CHAD CHCHD7 CHD7 CHGB CHI3L2 CHIA CHM CHRDL2 CHRM1 CHRM2 CHRM3 CHRNA1 CHRNA10 CHRNA2 CHRNA4 CHRNA6 CHRNB1 CHRNB3 CHRND CHST4 CIB3 CIDEC CILP2 CIMAP1A CIMAP1C CIMAP1D CIMAP3 CIMIP2A CIMIP5 CKM CKMT2 CLCA1 CLCN1 CLDN10 CLDN14 CLDN17 CLDN2 CLDN6 CLDN7 CLDN8 CLDN9 CLEC12B CLEC2A CLEC3A CLEC5A CLIC5 CLRN1 CLRN2 CLRN3 CLUL1 CLVS1 CLVS2 CMC1 CMTM5 CMTM6 CMYA5 CNDP1 CNFN CNGA1 CNGA4 CNIH3 CNN1 CNOT1 CNPY1 CNTD1 CNTF CNTLN CNTN5 COL13A1 COL18A1 COL21A1 COL26A1 COL4A5 COL4A6 COL9A1 COL9A3 COMMD10 COMMD2 CORO6 COX6A2 COX6B2 COX7C CPA1 CPA3 CPA6 CPB1 CPB2 CPLX2 CPLX3 CPLX4 CPN1 CPN2 CPNE5 CPNE6 CPNE8 CPS1 CPVL CREB1 CREB3L3 CRH CRHR1 CRIPTO CRLF2 CRNN CRP CRTC1 CRTC2 CRYAA CRYBA2 CRYBB2 CRYGB CRYGD CRYGN CSN3 CSRP3 CST9L CSTA CSTB CTBS CTCFL CTRB1 CTRC CTXN1 CTXN2 CUX1 CXCL11 CXCL13 CXCL17 CXCL8 CXXC4 CYB5R1 CYLC1 CYP11A1 CYP11B1 CYP17A1 CYP19A1 CYP1A2 CYP24A1 CYP26A1 CYP27C1 CYP2B6 CYP2C19 CYP2E1 CYP2F1 CYP2S1 CYP3A5 CYP4A11 CYP4F2 CYP4F22 CYP7A1 DAAM1 DACH2 DAGLB DAO DAPK2 DAW1 DAZL DBX1 DCDC2C DCHS1 DCHS2 DCLK1 DCLK3 DCLRE1C DCXR DDX4 DDX43 DEFB103B DEFB112 DEFB123 DEFB129 DEFB4A DEMA1 DEPDC1B DEPDC7 DGAT2 DHRS3 DHRS7C DHRS9 DIO1 DIO2 DIPK1B DIRAS1 DKK1 DLX1 DLX2 DLX3 DLX5 DLX6 DMBT1 DMBX1 DMKN DMRT2 DMRT3 DMRTA1 DMRTA2 DNAJB8 DNAJC22 DNAJC5G DNALI1 DNASE2B DNM3 DNMT3L DOK5 DPEP1 DPF2 DPP10 DPP6 DPPA2 DPPA3 DPPA4 DPYS DRD1 DRD2 DRD3 DRGX DSC1 DSC3 DSG2 DSG4 DSPP DTHD1 DUOX2 DUOXA2 DUSP21 DUSP26 DUSP29 DYDC1 DYNLT2 DYNLT4 DYSF E2F1 E2F2 E2F3 E2F7 E4F1 EBAG9 EBF2 ECEL1 ECT2L EDN3 EFCAB12 EFCAB3 EFNB3 EGR3 EGR4 EHF EIF4E EIF4E1B ELAC2 ELANE ELF5 ELFN1 ELL2 ELOB ELOVL7 ELP4 EMILIN2 EMX2 EN1 ENO3 ENTPD8 EOMES EPGN EPHA8 EPS8L1 EPYC EREG ERG ERICH6 ERLN ERMAP ERMN ERN2 ERP27 ESCO2 ESM1 ESPL1 ESRRB ETS1 ETV1 ETV4 ETV6 EXO1 EXOC3L2 EXOSC10 EYA4 EZH2 F10 F13B F2RL2 F7 F9 FABP1 FABP2 FABP4 FABP6 FABP9 FAM135B FAM163B FAM167A FAM170B FAM187A FAM209B FAM20A FAM217A FAM227A FAM3D FAM43B FAM81B FAT3 FATE1 FBN1 FBP1 FBP2 FBXL22 FBXO10 FBXO39 FBXO43 FCER2 FCMR FDXR FERD3L FETUB FEV FEZF1 FEZF2 FFAR2 FFAR3 FFAR4 FGA FGB FGF17 FGF18 FGF20 FGF21 FGF23 FGF4 FGF6 FGF8 FGF9 FGFBP1 FGG FHL3 FIGLA FKBP1A FMO1 FMO3 FMR1NB FNDC7 FOLR1 FOSL1 FOXA1 FOXA2 FOXB2 FOXD3 FOXE1 FOXJ1 FOXL1 FOXL2 FOXM1 FOXN4 FOXP3 FOXR1 FRMD1 FRMD3 FRMPD2 FRMPD4 FSBP FSD2 FSHB FSHR FSIP1 FST FSTL1 FSTL4 FSTL5 FTCD FUT2 FUT5 GABRA2 GABRA4 GABRA5 GABRA6 GABRB1 GABRB3 GABRD GABRG1 GABRG2 GABRP GABRQ GABRR1 GAD2 GADL1 GAL3ST2 GALNT13 GALNTL6 GALR1 GALR2 GALR3 GANC GAP43 GAPDH GAS2L2 GAST GATA1 GATA2 GATA3 GATA4 GBA3 GBP6 GBX2 GC GCNT7 GDF10 GDF2 GDF5 GDF6 GDF7 GFI1 GGH GGN GGT6 GH1 GHRH GHRHR GHRL GHSR GIPR GJA10 GJA8 GJB4 GJB5 GJD2 GJD4 GKN2 GLI1 GLI2 GLI3 GLIPR1L2 GLP1R GLP2R GLRA3 GLYAT GLYATL2 GML GMNC GNAT3 GNG11 GNG13 GNG5B GNG8 GNGT1 GNPAT GNRHR GOT1L1 GP1BB GP6 GP9 GPA33 GPHA2 GPKOW GPR101 GPR139 GPR141 GPR143 GPR149 GPR151 GPR157 GPR158 GPR17 GPR26 GPR50 GPR52 GPR55 GPR6 GPR61 GPX6 GREM1 GRIA1 GRIA3 GRIA4 GRID2 GRID2IP GRIFIN GRIK2 GRM4 GRM5 GRP GRPR GSC GSC2 GSDMC GSK3B GSTA1 GSTA3 GSTA5 GSTO2 GSTT4 GSX1 GSX2 GTF2E1 GTSF1 GUCA2A GUCY1A2 GYPB GZMA GZMB GZMK GZMM H1-1 H1-8 H2AC11 H2AC14 H2AC21 H2AC25 H2BC11 H2BC15 H2BC21 H2BC26 H3C1 HAMP HAND2 HAO1 HAPLN2 HAPLN4 HBB HBP1 HCAR1 HCN1 HCRT HCRTR2 HCST HECW1 HELT HEMGN HEMK2 HES1 HES5 HES6 HFM1 HGD HHATL HHEX HIF1A HIGD1C HIVEP1 HJV HLTF HMGA2 HMGCS2 HMX2 HMX3 HNF1B HNF4A HOXA10 HOXA11 HOXA13 HOXA3 HOXA5 HOXA6 HOXA7 HOXA9 HOXB4 HOXB5 HOXB7 HOXB9 HOXC10 HOXC11 HOXC5 HOXC6 HOXC8 HOXC9 HOXD10 HOXD11 HOXD13 HOXD3 HOXD9 HP HPCA HPD HPDL HPX HR HRG HRH3 HRK HS3ST2 HS3ST6 HS6ST3 HSD11B2 HSD17B1 HSD17B2 HSD17B6 HSF1 HSF2 HSPA14 HSPB2 HSPB3 HSPB7 HSPB9 HTATIP2 HTR1D HTR1E HTR3A HTR4 HTR7 IAPP IBSP ICAM4 IDO2 IFNB1 IFNE IFNW1 IGDCC3 IGF1R IGF2BP1 IGFBPL1 IGFN1 IGLL1 IGSF1 IKZF1 IL11 IL12A IL12B IL13 IL17B IL17C IL17RE IL18R1 IL19 IL1A IL21 IL22RA1 IL24 IL31RA IL36R IL36RN IL5 IL6 IL6R ILDR1 ILF2 INCA1 INHA INHBA INHBC INHBE INMT INSL3 INSL5 INSM1 INSYN2A INSYN2B IQCF2 IQCJ IQSEC3 IRF4 IRF9 IRGC IRS4 IRX1 IRX2 IRX3 ISL1 ISL2 ISM2 ITGA1 ITIH1 ITIH2 ITLN2 IYD IZUMO1 JPH3 JSRP1 JUN KBTBD13 KCNA10 KCNA7 KCNB2 KCNE1 KCNE3 KCNE5 KCNG1 KCNG2 KCNG3 KCNH5 KCNIP1 KCNIP4 KCNJ1 KCNJ16 KCNJ5 KCNJ6 KCNK10 KCNK13 KCNK16 KCNK17 KCNK18 KCNK9 KCNMB1 KCNMB4 KCNQ2 KCNS2 KCNV1 KDM4D KDM7A KEL KIF12 KIF15 KIF18B KIF20B KIF2C KIF3A KIF4A KIFC1 KIR2DL5A KIR2DS1 KISS1 KLB KLF1 KLF4 KLF6 KLHDC8A KLHL1 KLHL33 KLHL34 KLHL4 KLHL40 KLHL41 KLK11 KLK12 KLK13 KLK14 KLK4 KLK5 KLK6 KLK8 KLK9 KLKB1 KLRB1 KLRC1 KLRC2 KLRF2 KMO KNG1 KREMEN2 KRT1 KRT14 KRT15 KRT17 KRT2 KRT20 KRT23 KRT35 KRT4 KRT72 KRT73 KRT75 KRT77 KRT79 KRT81 KRT85 KRT86 KRT9 KRTAP10-8 KRTDAP KSR2 L2HGDH LACTBL1 LAMA1 LAPTM4B LBP LBX1 LBX2 LCN1 LCN10 LCN15 LCN8 LCN9 LDB2 LDB3 LDLRAD1 LDLRAD2 LECT2 LEF1 LEP LGALS12 LGALS3 LGI1 LGR6 LHB LHCGR LHFPL1 LHFPL5 LHX1 LHX3 LHX4 LHX5 LHX6 LHX8 LHX9 LIAT1 LIF LILRA4 LIM2 LIN7A LINGO4 LIPE LIPK LIPM LMAN2L LMOD2 LMOD3 LMX1B LPL LPO LPP LRIT1 LRP2 LRP8 LRRC10B LRRC15 LRRC17 LRRC18 LRRC20 LRRC26 LRRC31 LRRC39 LRRC46 LRRC52 LRRC74A LRRN4 LRRTM2 LRRTM3 LRRTM4 LSMEM2 LTAP1 LY6D LY6G6C LY6G6D LY6G6F LY6H LY6K LYN LYPD2 LYPD5 LYPD6 LYPD6B LZTS3 M1AP MAB21L3 MAB21L4 MACC1 MACROD2 MAFA MAFG MAG MAGEA10 MAP3K19 MARCHF4 MATN1 MB MBL2 MBOAT4 MC3R MC4R MCAM MCCD1 MCF2 MCIDAS MCTP1 MED1 MEF2C MEIG1 MEIS1 MEIS2 MEP1B MEPE MESP2 METRN METTL21C MFAP5 MID1IP1 MINDY4B MIP MIXL1 MLANA MLIP MLLT3 MMD2 MMEL1 MMP13 MMP27 MNT MOBP MOGAT1 MORC1 MOS MPEG1 MPO MPPED2 MRAP2 MROH7 MS4A13 MS4A2 MS4A3 MSMB MSRB2 MSS51 MSX1 MSX2 MTFR2 MTNR1A MTTP MUC1 MUC13 MUC15 MUC16 MUC20 MUC4 MUC7 MYADML2 MYBBP1A MYBPC1 MYBPC2 MYC MYCN MYF5 MYF6 MYH1 MYH11 MYH2 MYH7 MYL1 MYL10 MYL11 MYL2 MYL3 MYL4 MYL7 MYLK2 MYLK4 MYO18B MYO1H MYO3B MYOCD MYOD1 MYOG MYOM2 MYOM3 MYOT MYOZ1 MYOZ2 MYPN MYT1 MYT1L MZF1 NAA30 NALCN NANOS2 NANOS3 NAP1L5 NAV3 NCAM1 NCAN NCAPG NCCRP1 NCOA3 NDRG4 NDUFB4 NEB NEBL NECAB2 NECAP2 NEU2 NEUROD1 NEUROD2 NEUROD4 NEUROG3 NF1 NFAT5 NFE2 NFE2L1 NFKB1 NFYA NGB NHERF4 NHLH1 NHLH2 NHLRC4 NIPAL4 NKAIN2 NKIRAS1 NKX1-2 NKX2-2 NKX2-4 NKX2-8 NKX3-1 NKX3-2 NKX6-2 NKX6-3 NLRP12 NLRP14 NLRP8 NLRP9 NMB NMRK2 NMS NMUR1 NMUR2 NOBOX NODAL NOL4 NOS1 NOTO NOXRED1 NPAS3 NPBWR1 NPBWR2 NPFFR1 NPHS2 NPPA NPPB NPSR1 NPTX2 NPTXR NPVF NPW NPY NR0B2 NR1H4 NR5A1 NR5A2 NRAP NRG3 NRIP1 NRXN3 NSD1 NSMCE2 NT5C1A NT5E NTF4 NTMT2 NTRK1 NTSR1 NTSR2 NXNL1 NXNL2 NXPE2 NXPH2 NXPH3 NYAP2 OASL OIT3 OLIG1 OLIG3 OLR1 OMG ONECUT3 OPALIN OPCML OPN1LW OPN1SW OPN5 OPRK1 OPRM1 OPTC OR13D1 OR2AE1 OR4C5 OR4D9 OR4S1 OR51D1 OR51E2 OR52B2 OR5AP2 OR5D13 OR6Q1 OR6S1 OR9I1 OR9Q2 OTC OTOP1 OTOS OTP OTUD1 OTX2 OVGP1 OVOL1 OVOL2 OXNAD1 OXT OXTR P2RX2 P2RY8 PABPC5 PACRG PADI3 PAEP PAG1 PAGE4 PAH PAQR7 PARG PAWR PAX2 PAX3 PAX5 PAX6 PAX7 PAX8 PCDHB1 PCGF6 PCMTD1 PCSK2 PDC PDCL2 PDE4DIP PDE6H PDIA2 PDILT PDLIM5 PDX1 PDZD7 PDZK1IP1 PDZRN4 PEAK3 PENK PEX14 PFN3 PGA5 PGAM2 PGBD5 PGBDF PGC PGD PGLYRP1 PGPEP1L PHF1 PHF7 PHKA1 PHKG1 PHLDA2 PHOSPHO1 PHOX2A PI15 PINLYP PIP PIRT PITX1 PITX2 PIWIL2 PKIA PKNOX1 PLA2G10 PLA2G12B PLA2G1B PLA2G2A PLA2G2F PLA2G4D PLA2G4E PLA2G5 PLAC1 PLAG1 PLCB4 PLD6 PLEKHA2 PLEKHA8 PLEKHG7 PLEKHS1 PLG PLIN1 PLIN4 PLPPR1 PLXDC2 PMCH PNKD PNMT PNPLA1 POF1B PON1 POPDC2 POU1F1 POU2AF2 POU2F1 POU3F1 POU4F2 POU4F3 POU5F1 PPARG PPM1A PPM1H PPP1R17 PPP1R1B PPP1R1C PPP1R27 PPP1R3A PPP2R2B PRCD PRDM12 PRDM16 PRG3 PRICKLE1 PRKG1 PRKN PRL PRLH PRM3 PRMT1 PRMT3 PRODH2 PROK1 PROKR2 PROM2 PROP1 PROZ PRPH PRR30 PRRX2 PRSS12 PRSS16 PRSS2 PRSS22 PRSS27 PRSS33 PRSS35 PRSS36 PRSS37 PRSS38 PRSS50 PRSS54 PRTFDC1 PSD2 PSIP1 PTGER2 PTH2 PTHLH PTK6 PTPN7 PTPRM PTX3 PTX4 PURA PVALB PYGM PYY QPCT QRFP QRFPR R3HDML RAB2A RAB42 RABL3 RAD54L RARA RARG RAX RBBP8NL RBFOX1 RBL1 RBM20 RBM27 RBMS1 RBP2 RBP5 RBP7 RCN1 RD3 RDH12 RDH16 RDH8 REG4 RERG RESP18 RGR RGS17 RGS22 RGS7 RGS8 RGS9BP RHBDL3 RHCG RHEBL1 RHO RIBC2 RIIAD1 RIPOR2 RLIM RLN3 RNASE11 RNASE3 RNASE9 RNF130 RNF151 RNF175 RNF186 RNF222 RNF224 ROBO3 ROPN1 ROS1 RP1 RPA2 RPE65 RPL12 RPL15 RPL21 RPL36 RPL39 RPL3L RPL5 RPLP2 RPP25 RPRML RPS19 RPS20 RPS25 RSPH1 RSPO1 RSPO2 RSPO4 RTL8C RTN2 RTN4RL2 RTP1 RUNDC3A RUNX1 RUNX2 RXFP3 RYK RYR1 S100A3 S100A5 S100A7 S100A8 S100G S100Z S1PR4 SAA1 SAA4 SACK1A SACK1E SACK1F SALL4 SAMD3 SAP30 SAPCD2 SATL1 SAXO4 SBK2 SCAMP1 SCG2 SCGB1A1 SCGB1C1 SCGB2A2 SCGB3A2 SCIMP SCML2 SCN10A SCN2A SCN4A SCN8A SCNN1B SCRN1 SCT SDSL SEC14L4 SECTM1 SELE SEMA3D SEMA3E SERPINA1 SERPINA10 SERPINA11 SERPINA3 SERPINA7 SERPINB12 SERPINB13 SERPINB2 SERPINB5 SERPINB7 SERPINC1 SERPIND1 SERTM1 SETDB1 SEZ6 SF1 SF3B4 SFRP5 SFTA2 SGCD SGK3 SGPP2 SH2D1B SH2D4B SH2D5 SHC3 SHH SHISA3 SHMT1 SHOX SIGLEC15 SIGLECL1 SIM1 SIM2 SIX3 SIX6 SKIDA1 SKOR2 SKP2 SLAMF9 SLC10A6 SLC11A2 SLC12A3 SLC13A1 SLC13A5 SLC16A12 SLC17A1 SLC17A2 SLC17A3 SLC17A4 SLC17A6 SLC17A8 SLC22A1 SLC22A10 SLC22A11 SLC22A14 SLC22A8 SLC25A47 SLC25A48 SLC26A7 SLC27A6 SLC28A2 SLC28A3 SLC2A2 SLC2A5 SLC30A2 SLC30A3 SLC31A2 SLC34A2 SLC35F4 SLC36A2 SLC36A3 SLC39A12 SLC39A4 SLC44A4 SLC5A11 SLC5A5 SLC5A7 SLC6A16 SLC6A19 SLC6A2 SLC6A3 SLC6A7 SLC7A14 SLC7A2 SLC7A3 SLC7A9 SLC9A3 SLC9A4 SLCO1B3 SLITRK3 SLITRK5 SLPI SLURP1 SMAD2 SMAD3 SMAD4 SMAD9 SMARCA2 SMARCAL1 SMPDL3B SMPX SMTNL1 SMTNL2 SMYD1 SNAI3 SNCA SNCB SNCG SNRPE SNX31 SORBS1 SORCS3 SOST SOX1 SOX2 SOX21 SOX5 SOX9 SP1 SP5 SP8 SPACA3 SPACA5 SPAG5 SPAG6 SPATA22 SPATA4 SPDEF SPDYC SPHKAP SPI1 SPINK4 SPINK5 SPINK7 SPINT1 SPMAP2 SPOCD1 SPP2 SPRED3 SPRN SPTB SPTSSB SREBF1 SSC4D SST SSTR1 SSTR2 SSTR5 ST3GAL3 ST6GAL2 ST6GALNAC1 ST8SIA1 ST8SIA3 ST8SIA5 ST8SIA6 STAC STAC2 STAR STARD6 STAT5A STAT6 STK32B STK33 STMN1 STMN2 STMN4 STOML3 STON2 STOX1 STRA6 STX19 SULT1C2 SULT2A1 SUPT3H SUPT7L SYCE1 SYCE3 SYNDIG1 SYNE4 SYNM SYNPO2L SYNPR SYPL2 SYT10 SYT14 TAAR1 TAC1 TAC3 TACSTD2 TAF10 TAF7L TAFA1 TAFA2 TAFA4 TAL1 TAL2 TARBP1 TARM1 TAS1R2 TAS2R3 TAS2R4 TAS2R42 TBK1 TBL1XR1 TBR1 TBX10 TBX15 TBX20 TBX21 TBX4 TBX5 TBX6 TCEA3 TCEAL1 TCF21 TCF23 TCF7L2 TCL1A TCL1B TCN1 TDRD1 TDRD9 TECRL TECTB TEDDM1 TEF TEKT1 TEKT4 TEKTL1 TES TEX101 TEX2 TEX29 TEX35 TEX36 TEX38 TFB1M TFCP2 TFCP2L1 TFEC TFF2 TFF3 TG TGFB1I1 TGIF1 TGM5 TGS1 TH THBS2 THEM5 THRSP TIMP4 TLE4 TLE6 TLL2 TLN2 TLX1 TM4SF5 TMC1 TMC2 TMC5 TMCO2 TMEM108 TMEM125 TMEM132D TMEM139 TMEM171 TMEM190 TMEM196 TMEM212 TMEM215 TMEM217 TMEM221 TMEM235 TMEM252 TMEM278 TMEM38A TMEM61 TMEM63C TMEM67 TMEM68 TMEM72 TMEM74 TMEM74B TMEM89 TMEM92 TMIE TMOD4 TMPRSS11E TMPRSS4 TMPRSS7 TMT1B TNFAIP6 TNFRSF13B TNFRSF19 TNIP3 TNN TNNC1 TNNC2 TNNI1 TNNI2 TNNI3 TNNT1 TNNT3 TOGARAM2 TOX TP53 TP53RK TP63 TPP2 TPRG1 TPSAB1 TPX2 TRAM1L1 TRAPPC3L TRARG1 TRDN TREH TREM1 TRH TRHR TRIM27 TRIM40 TRIM50 TRIM54 TRIM55 TRIM63 TRIM64 TRIM67 TRIM72 TRPC7 TRPM8 TRPV6 TSC22D3 TSC22D4 TSG101 TSHB TSHR TSKS TSNAXIP1 TSPAN1 TSPAN19 TSPAN7 TSPO2 TSSK4 TTC16 TTC23 TTC24 TTC34 TTC6 TTC9B TTF1 TTLL8 TTN TUBD1 TULP1 TXLNB UBA2 UBASH3A UBL4B UBN1 UCN UCN2 UCN3 UCP1 UCP3 UFSP1 UGT2A3 UGT2B10 UHRF1 UNC45B UNC5CL UNC5D UPB1 UPK1A UPK1B UPK2 UPK3A UPK3BL1 UPP2 URAD USF1 USF2 USP13 USP3 USP4 USP44 UTF1 UTS2B UTS2R VAMP2 VAPB VAT1L VAX1 VAX2 VDR VEGFD VGLL1 VGLL2 VIL1 VIP VMO1 VMP1 VPREB3 VPS72 VSIG1 VSNL1 VSTM2B VTCN1 VTN VWA3B VWC2L WDR38 WDR49 WDR72 WDR77 WFDC10B WFDC11 WFDC2 WFDC9 WNT7A WNT7B WT1 WWOX XCL1 XG XIRP1 XIRP2 XKR4 XKR6 XKR9 XPNPEP2 YBX1 ZAR1 ZBTB1 ZBTB18 ZBTB7B ZC3H11A ZCCHC13 ZDHHC22 ZDHHC5 ZEB1 ZFAND3 ZFX ZG16 ZGLP1 ZIC2 ZIC5 ZMAT4 ZMPSTE24 ZMYND10 ZNF148 ZNF19 ZNF213 ZNF217 ZNF219 ZNF239 ZNF24 ZNF277 ZNF282 ZNF300 ZNF35 ZNF354A ZNF37A ZNF384 ZNF485 ZNF594 ZNF628 ZNF648 ZNF750 ZNF891 ZNHIT3 ZP3 ZP4 ZPBP ZPBP2 ZPLD1 ZSCAN21 ZSCAN9

Column: pone.0102551.s002.docx-0-Gene
Caption: are concordant with the human network that reported 30 loci for age at menarche (**Table S2**)  Genes captured in the cattle network concordant with the list of 30 new loci for age at menarche in humans [79].(DOCX)  Click here for additional data file
Genes (6): BSX CRTC1 INHBA NFAT5 PCSK2 TMEM108
